Paper: PMC12439166
Source: Rummagene, which extracts columns of genes from supplementary tables. Genes are given as human symbols even where the study used another organism, and not in the table's order.

Column: Table_1.xlsx-Iso_UV_vs_VitC_UV_Down_Pathway-Genes
Genes (8): RBM12 MRPL12 P3H4 SERPINB2 AFM AHSG TBC1D5 DYNLT3

Column: Table_1.xlsx-VitC_vs_Veh_Up_Pathway-Genes
Genes (10): THBS1 COPRS SRPK1 MTHFS ARHGEF40 DBR1 MYO1E RBM12 BAD LZTR1

Column: Data_Sheet_1.pdf-0-name
Genes (6): KDM4C SIRT3 PTPN1 MARK4 NSD2 ARG1
